Paper: PMC12205070 (part 2 of 2)
Gene lists read by software from the paper's tables and supplementary files (Rummagene). Names were converted to human gene symbols, whatever the organism studied; row order is not kept.

Column: 41467_2025_61222_MOESM9_ESM.xlsx-P52-gene
Genes (629): IGF1R, SMARCA4, ADCYAP1, PSME1, NLRP3, RUBCNL, PCDH10, ENAH, PGK1, ATXN1, PABPC4, SGTA, GUCY1B1, RPL12, DBNL, MYBBP1A, ITGA4, MYLIP, HIP1, NEURL4, MEGF11, CD7, CNIH4, CD40LG, HSP90AB1, RPS6, XXYLT1, SEH1L, SLC2A3, DHX37, WASF1, CD44, USP20, LAS1L, BCL2, XYLB, BPTF, RGS18, CST7, RAB3D, PIGL, PRKDC, ING5, ACE, TRIM28, RPS21, CYBA, MMP2, MCM5, CACNA1I, TNFAIP3, LMBR1, DUSP10, ABHD4, GAB2, TNFAIP2, VAPB, CPNE7, MOCS1, ACSS1, DENND6A, IL4R, WWC1, KCNAB2, IGSF9B, ATP11A, NADSYN1, TRIM14, TRPM2, RPL4, HK1, PRDX1, ACACA, RPL13A, MCM2, INTS12, SCN7A, HNRNPC, RBBP5, UGT3A2, EPB41L2, ARL4C, GIMAP7, SNRPD2, PREX1, MTA3, ANGPT1, TUBB, SLC40A1, DPYD, ANO6, CDK6, GCNT1, MTHFD1, ARHGAP1, EIPR1, RPS23, RHOG, CHUK, NKD2, MAT2A, GATB, SRPK1, SPSB1, RSRC2, EIF3D, SLC44A1, TERT, RFX8, ABR, IFT56, DYNLT1, ACTN1, TRIM2, OSBPL5, RPS24, DNMT3B, AAK1, PROM1, FGD5, SLC9A8, PFAS, SEL1L3, SLC8B1, RIOK1, SCUBE1, ST3GAL1, PSAP, RRP1B, SEPTIN6, CRPPA, PRKCA, LRP4, RPL18, CPSF1, WNK1, XYLT1, STK10, BRWD1, LRP8, IL16, UBASH3B, MYBL2, FNBP1, COX17, TAB2, PKMYT1, EEPD1, RPS12, ZNF609, RNPEP, CDH24, RPL13, CDR2, RAB27A, INTS6L, FBLN7, MAN2C1, LAMA3, AASS, KPNA3, CHI3L2, NELL1, GLUL, PCCB, SLC14A1, CAMK2D, CAPZB, MAFB, TNFAIP8, PLAGL1, DENND3, COL5A1, AFF2, RABEP1, ZNF83, TBC1D16, STK4, FMNL1, KIF3A, UBA52, RETREG1, CAMK4, RHOH, PTPRC, USP14, KEAP1, ARHGDIB, QARS1, RPL18A, PARP8, ADGRE5, PALD1, TBC1D2B, TBC1D5, S1PR3, SGK1, GNL3, GOLGA3, CHST2, KLF13, TBL1X, MVB12B, WSB1, SETX, NUTF2, PDLIM5, CASP10, CHMP7, BLK, BRF1, SNRNP40, ZNF644, NCAPG2, VAV3, GPA33, SREBF2, UGP2, ST18, TTC39B, ATP8A1, AGAP1, CAMKK2, KCTD1, GAS2, PTEN, APPL2, SCD, CEBPE, SLC7A1, FUS, TAFA2, CLVS1, PRDM8, NOP58, MSH6, EPAS1, MACROD1, ST8SIA6, ACIN1, PPP2R5E, SERBP1, ABAT, MTURN, RORB, PPP3CA, SLC35H1, SPTBN1, SCAF8, MARK2, SLC5A6, SIX6, UFM1, BTG2, DIAPH3, SCN2A, MTMR8, LRPPRC, ARHGAP29, WDR43, SLC4A8, SLC35G2, MYB, RPL10A, LYRM4, RPS27A, HNRNPL, RPS5, ATP10A, CTNNA1, FRMD3, ZEB2, NAP1L1, FAT3, CD53, MED12L, RPL38, FGFRL1, B4GAT1, TKT, MTMR6, RPL5, MCM7, ATM, CACNA2D4, ANTXR2, ADARB1, AKAP8L, MTHFD1L, IMPDH2, SUCNR1, SDHC, NDUFS4, STK17A, AMD1, SYNE3, ARID5A, IRX1, RPL35, NINJ2, IKZF2, PTPN3, SLCO4A1, CYC1, CMIP, CYTH4, NFX1, RPL14, TYMS, DNTT, RPSA, CALR, CPA3, PLCZ1, MFNG, NUCLEOLIN, TRIB2, ENTPD4, CD34, BTBD2, PRPF40B, SFMBT2, HES4, GZMA, RPL31, GTF3C3, MZT2A, PLPP1, SLC25A3, OSBPL9, KCNC4, TMEM164, BNC2, ARHGAP15, ATP1B3, RPL3, TPO, HRAS, LARS1, MAL, VAT1, ZNF704, CYB561, SELENOK, FGFR3, RANBP1, FOCAD, ZBED3, PHB2, RAP1B, MAST2, TTPAL, RPL29, ERG, CCT6A, SMARCC1, SELENOW, PLIN3, NUP205, VWDE, GIT2, POU2AF1, RPS19, RBBP4, MYO1F, SIN3B, IPO7, HNRNPA3, CBLB, ABCB7, DGLUCY, PARD3B, CFLAR, RBFOX2, TAFA5, NLRC5, COL24A1, TFAP2A, MED13L, MTREX, CD5, PDE7A, STAU2, PABPC1, SIPA1L2, ATG13, TARS1, MTHFD2, AFF3, PHACTR1, NCOR2, POLM, RASAL3, PPRC1, HSP90AA1, FHL1, APEX1, SCML2, AFF1, PARP14, RNF24, AJAP1, KANSL3, PFKM, PAM, TCF7, DICER1, RPL34, IKZF1, PCBP2, ATP1A1, BMF, SLIT1, FAM107B, SLC1A3, MPP1, PRPF19, CLASP1, LTBP3, ICA1, LRRC14, RABL6, PRR7, PTMA, CBFB, RACK1, GNAS, YBX1, LRRC28, LCP1, IRF2BP2, SRM, KDM4B, ADA, EHD2, CASP1, IFRD1, NPM1, MBP, CPPED1, PLCB1, FSCN1, GALNT6, VARS1, CARMIL1, PRRC1, VIPR2, CMSS1, PYHIN1, C14orf119, RCC1, BCAT1, PHGDH, AHI1, CLMB, RPL28, RNF168, MAP7D1, WDR4, CCDC88B, ATIC, ANGEL1, NTNG2, GNB4, RPLP0, PLEC, PPA1, SLC1A5, TMEM132D, PITPNM2, PSMD14, SPRED2, TOPBP1, TYW1, PLEKHA2, ARHGAP21, KIF21B, ACSL4, SHQ1, SLC39A11, RPS9, RUNX1, EXOG, GXYLT2, RASSF2, LNPEP, FTH1, DENND2D, NFE2, MALT1, GSPT1, RGS10, RPS14, PRKCB, G3BP2, RAB44, BROX, RCL1, FKBP4, YPEL1, OSBPL3, STT3B, CD96, HSPD1, EPHX1, DHTKD1, ATG10, CD47, TFRC, INPP5D, EFTUD2, CDYL, DST, STK40, SHANK3, MORC2, SPRY2, PAICS, MCTP1, C9orf78, MYC, UNG, CFL1, PTPN14, TBC1D9B, UHRF1, GUCY1A1, DACH1, AGO2, PRKCH, RPL27A, CALN1, RPL41, ADD3, RPS2, FGD3, RPL32, IQGAP2, DAPK1, TNFRSF21, PLEK, LPAR5, ARHGAP25, CREG1, STK17B, RRM1, IL17RA, TSPAN5, SLC17A9, ATP2B4, RPLP1, SWI5, FBXO41, SAT1, SYT14, RPS4X, CSGALNACT1, HNRNPR, LPCAT1, RFLNA, HPGD, PEPD, RPL27, FLNA, CEP112, MTUS1, ITPR2, CD2, TTI1, PLXNA1, CXXC5, SELL, P2RY8, TMEM120B, GSE1, PCSK5, PTGES3, COTL1, AOAH, DGCR2, BLTP3B, CNIH3, PCNX4, ATAD5, PARP16, C1QBP, OLA1, IGFBP5, RPL19, ARHGAP23, MACROH2A1, SORL1, MCM3, RAN, PFKFB3, ADGRA3, TNS3, ITPRIP, PYGL, GRM7, HNRNPLL, ZCCHC14, ETV5, C12orf57, IPO5, KSR2, MAP3K20, CLEC2D, CD8A, XRCC6, RAPGEF5, CD84, SFT2D1, KAT2B, TSHR, SPNS3, DKC1, NAV1, ACSF3, CR1, ABCA2, MAF1, CORO2A, SLFN5, CRIM1, FRMD4B, RPL11, DDIT4L, RPS8

Column: 41467_2025_61222_MOESM9_ESM.xlsx-P63-gene
Genes (1993): SSBP2, PCMTD1, MAP2K4, UBE2J2, PARD3, MROH1, G3BP1, MAP3K2, MAP3K11, COL6A3, WASHC4, AKAP7, USF3, MED16, VPS39, INTS4, ZNF302, CAT, CDC25B, CNTNAP3C, PPP1R12A, IBTK, CDC34, MKRN2, ANXA5, EXTL2, GRAP, ADGRA3, ZPR1, ANAPC1, EZR, DNTTIP2, ARHGAP15, TBC1D10A, HMCES, PRMT2, CLHC1, SEC24B, EIF4G3, GIGYF2, RPL13A, UBQLN1, ANKRD27, CDK6, SEPTIN6, PSMA3, OSBP, CASP3, MTCL1, PAICS, KAT6A, GNL1, CD46, NIN, TIMM13, CNOT6L, IGF2R, GABRB3, MAP1LC3B, KDM6A, ATOSA, GTF3C5, MEGF6, ANKFN1, TRIP12, ZNF462, GID8, SLC9A9, H2AC11, C1orf21, RASSF8, IL1RAPL1, RIPOR2, ZNF793, KDM4C, FCHSD2, CSGALNACT2, CWC27, ANKRD36C, SLC12A1, TMEM184B, PMEPA1, PIKFYVE, HDAC9, VSIR, TNRC6C, CSNK2A2, CCDC141, GPX1, CCDC186, ATP5F1C, PPARA, SLC4A2, TOP1MT, GRIP1, ZFPM2, ADAMTS10, ABTB3, SRSF2, UHRF1, TMEM131L, MIGA1, CEP162, PPP1R16B, BMP2K, UBE4A, CNTRL, FMR1, LNPEP, OLA1, DDX39A, NUP54, MYADM, RUFY3, ERGIC2, ATP8A1, SLC2A14, SLC10A7, OTULINL, RPL31, DOT1L, TMEM50A, LUZP2, CEP192, FARSB, SLAMF1, IGSF9B, PPP3CB, PLCB1, RELCH, FKRP, ASXL2, MTF2, C2CD5, SYNJ1, FRYL, PIN1, ARHGAP42, PXK, OPHN1, PPIP5K2, CCDC82, NIPSNAP2, ABCB7, PRKCA, MTA3, PGGHG, MYO1F, NOP58, TNIK, PTK2, TCIRG1, LAP3, BCAS4, TRIM66, COMMD10, CHTOP, BAZ2A, OSBPL8, HSD17B4, EIF2S1, WDR88, ARHGEF6, SDE2, SMURF2, TMC6, FMNL1, FHDC1, CHD1, EIF5B, SETX, SLC39A10, SEC31B, CMC1, GABPA, ZDHHC13, VPS37B, FOSB, SRSF4, BLTP1, MTMR4, KAT6B, DNM3, HOOK3, TLE4, NAP1L1, RPL34, SSBP4, FHIP1B, ACSL4, ARHGEF3, MYH9, TMEM167A, SLC25A13, H2AC21, CACUL1, ADGRB3, AP1M1, IKBKE, SIVA1, LMBRD1, ERGIC1, CLDND1, SRCAP, SIDT1, NIPAL3, SMG1, ZBTB44, ZAN, CCNA2, LCP2, PHKB, S100Z, RAB37, SKAP2, KCNQ3, TRPM7, WDR43, ESPL1, IKZF5, EYA3, KARS1, CXCR4, TVP23A, AKAP11, OTULIN, ELOVL5, ABCB1, RHOBTB3, TBCA, SNX5, MIB1, GFOD2, ZKSCAN1, PRR7, GMEB2, YES1, CRTC3, ZDHHC5, AOAH, ZMYM4, CCNL1, SLC2A4RG, UFL1, ALG13, CD70, MELK, HMGA1, ERG, WAC, POLRMT, APOLD1, MOB1B, UBE2E3, MTPN, KIZ, ASF1A, DUSP1, KRAS, MRPL1, FAH, ITGB1, NUDT3, TEC, CAPG, ANKLE2, FKBP5, WWP1, INPP5D, SNRK, SRP68, CNOT8, LPXN, OPTN, KLHL20, C1GALT1, HERC1, VDAC2, COTL1, PTPN22, SSX2IP, AKR1B1, RAB3GAP1, DLD, ATP2A3, PACSIN2, KLHL5, ASPH, LRRC59, PRKCQ, SUCLA2, ZNF69, SPRED1, APOBEC3G, VEZF1, LEMD3, TRIM22, MCTP2, PAPOLA, AUTS2, ST8SIA2, EIF4EBP2, MTREX, RIPK1, HEATR1, MLLT3, PPP1R15A, BMAL1, ANKRD30BL, DENND5A, EP300, NIPBL, CD40LG, ADAT2, ESYT2, STAMBPL1, NTM, APBB1IP, CAPRIN2, TMEM65, MYO16, PUS7L, SH3BGRL3, ZBTB40, NREP, CREB1, ATP5PB, KRT72, CSPP1, LMO4, THSD4, KLRB1, H4C1, NPAT, RBM26, CD53, TMEM263, ZFY, NEDD9, PSMD8, GIMAP6, MEF2A, ZBTB11, RASA3, VMP1, PMPCA, MAP3K1, SYNJ2, PMVK, PKM, RIC8B, SMC2, MALT1, N4BP2, SH3BP5, TGS1, MARK2, RAC1, VPS26A, CHMP4B, ITFG2, TRERF1, TXK, POLR3C, MAN2A1, PRPF38B, COL6A2, METTL9, E2F8, RPL41, AGL, AHI1, PML, RBL2, RARS2, CSNK1G2, ZNF827, ZBTB25, SPG21, UCP2, FLI1, KLHL28, PFDN5, KDM5A, SLX4IP, ZNF197, BBX, LZTFL1, SAMD9, ATP2B1, ZMYND8, H1-4, IL16, CUL3, ARRB1, GMNN, DMXL1, SF3A2, PPP3CC, RHEX, SLAIN2, DPP10, PJA2, VPS36, USP21, KRCC1, AGK, DDX3X, CASTOR2, CD226, REV3L, STAMBP, RYR2, NMT2, PXYLP1, PHEX, RAB8A, DUSP22, TSHR, MRE11, RALGPS2, RUNX1, MSR1, RFX3, RPL9, GPD2, DIAPH2, CASD1, EIF4ENIF1, DMTN, ROBO1, ERLIN1, ZNF33B, RAPGEF1, SLC18A2, USP32, FUBP3, HAPSTR1, RCAN1, NOL8, ELK4, STK38, R3HDM1, UPB1, PHF3, IMMT, MICAL3, ATF7IP, NARS2, WDR37, NOP53, NFIC, RPRD1A, CDH23, TMEM39B, ANO10, NBN, CARF, SLC27A1, BOD1L1, ZNF638, PDGFD, BACH2, LSM8, ZNF84, EMSY, ATP5PF, EPB41L5, FMN1, AKAP13, GOLGB1, MDH1, HADHA, ZEB1, SSPN, TPP2, KATNAL1, SKI, HDAC7, TRIM24, DCUN1D1, SLC39A9, ADNP, CSTPP1, OSBPL9, AP1B1, ZC3H15, FAN1, PHC3, NSUN3, PDS5B, SNW1, ADD3, NAA15, CTSC, MBP, SPRY1, NHLRC2, OBI1, NAPB, MIER1, DDX11, PAWR, RCCD1, TNS3, ELP3, ZNF521, ABR, NRG1, FANCM, BCL6, DLG1, WDR11, RNF145, SEC24A, NOLC1, SELPLG, TPST2, ATP6V1H, RPS3, EMC4, SLC7A6, MVB12B, EXPH5, TTYH3, FAM13A, ANKMY1, WAS, APBA2, HINT1, PHF6, GLMN, RPS7, PPARGC1A, ZRANB2, MPPE1, CELF2, NDST3, DAZAP2, FIG4, RASA1, RB1, TANK, SCAF11, ADAMTS6, DENND2D, MAN1A2, PPM1H, SARS1, NSUN6, SNAP23, SLC29A4, ACADVL, APPL2, PTBP2, RPL7A, FYB1, INTS7, ETS1, PMM2, PARG, S100A10, SKIC3, RNF130, DLEU7, TCF3, SEC14L5, ASH1L, ELF4, SP110, CSMD1, EPS15, GPR174, LGALS8, MASP2, C4orf50, DDX5, NUCB2, ANKRD36, ERICH1, RNF13, PCBP2, AHCTF1, ANO6, UHMK1, ZNF644, SLC44A5, RPL12, NHLRC3, RYR3, ZNF385D, PRRC1, CWF19L2, AKAP17A, FBLN2, APPL1, CD28, RPL32, ZNF486, ELP1, TBC1D15, P2RY8, EIF1, EIF2B5, GLOD4, RPAIN, UBP1, HSDL1, PPP1R21, LARS1, ZC3H3, ENOSF1, BIRC6, RLIM, TACC3, COPG2, MARCHF7, ANKRD44, KIFAP3, HUWE1, SPOP, DOCK10, CTSA, METTL3, HSPA8, CDC42, AGFG1, MAP3K7, PARP14, MBOAT2, FOXK1, GPATCH2, PRPSAP1, RIC1, ZNF496, IL2RA, MIPEP, INPP4A, MBNL1, FBXO34, NRXN3, WDR7, ATMIN, RPL10, KDM3A, CD38, ERC2, ULK2, JUND, SLC11A2, BRWD3, SUPT20H, NDUFS5, DLGAP4, CHM, BRSK1, MYOM2, LSM3, IQGAP2, NSD3, NAF1, POM121, SHISA6, NEK1, MACROD1, CWC22, RAD21, POLD1, IGLL1, RAP1A, ITSN2, NEK7, SMC5, DCAF12, EIF3D, BIRC2, CDC73, SGPP1, UGGT1, ZNF708, AUH, TFDP2, EPHA3, C14orf39, NLRP1, NCOR2, GLG1, TIMCC, ARID5B, GOLGA1, SMARCAD1, CRACR2A, UTP20, INTS2, DYNLL1, UQCRC2, CLTC, ZNF451, RNF38, GALNTL6, PPP2R5A, TTPAL, CLEC2D, PPP5C, FBXO21, NCAPH2, LMBR1, PHF20L1, DDX46, ITGA6, OFD1, OXSR1, DNAJC8, PTBP3, SYTL1, KCNQ5, SLC12A6, FBXO7, FAM91A1, GSE1, SPNS2, KDM5B, TYW3, MFN1, H3C3, RAP1GDS1, TRAT1, RALGPS1, CSRNP1, SIL1, LSG1, RPL4, KIFC3, TIAM1, SCN9A, KYAT3, FLNA, TM9SF2, POLR2B, CCNF, PRKCH, H1-3, CBFA2T3, ZNF518A, RFTN1, DENND4C, CCDC138, SMAD3, RPS24, BPTF, ARHGAP9, AHNAK, THUMPD2, MAT2A, SLC30A9, YIF1A, ARHGAP32, PRKD2, CERS5, ZC4H2, H2AC4, ATAD1, CDV3, DPF3, ZNF782, GSTCD, NNMT, EXOC6B, MYB, H2BC7, ARLN, MRPS31, CD44, SKP2, PANK1, CD2AP, MARK3, AK5, MCFD2, VTA1, JMJD1C, TUBGCP4, CALM1, GRK6, RPSA, FYN, SCLT1, PLD1, TSHZ2, BIN2, UBR5, NFATC2, RPS11, CNOT1, RASGRP1, PRKAB1, ARHGAP31, USP14, DDIT4, SEPTIN7, SNX19, CDH18, COG5, SMG7, GRID2, REC8, VPS13C, VPS8, DDX60L, SCYL2, RFC1, HCLS1, EPG5, PANK4, SMIM8, NBAS, ZFPM1, SRPRA, FAM107B, HIPK1, CEP350, MED12L, CLPX, PIK3C3, PPWD1, GNG2, GLB1L3, RPAP2, PHIP, MEGF11, FER, CPAP, ZBTB20, FRMD4B, ANGPT1, TFG, ZNF146, RANBP2, SART1, MZB1, JAK1, SNTB1, CCT3, CEP57L1, CPQ, USP25, ZNF236, PCDH10, GDI2, STX6, PHACTR1, S100A4, GLO1, UCHL5, PBRM1, CERS2, CEP170, KRR1, ITGA4, CARD8, PPP3CA, NR3C1, UBXN2B, RGS3, HSP90AB1, DACH1, CTBP2, SLC25A33, YTHDF1, EMB, EML4, ADPGK, NKTR, ZNF273, DGKI, TOX, TAF1D, YLPM1, YWHAB, MAPRE1, COX6B1, USP9Y, KIF2A, TRIM28, ASAP2, STRN4, TOMM70, CASP8AP2, EIF2S3, RNASEH2B, ATP10A, CPNE7, NSRP1, DTX3L, SAMTOR, RAB4A, TCEA1, CAMK2D, NACA, PTPRR, ATP10D, PRMT5, PREX2, ABCD3, FERRY3, MRTFB, STRBP, LRRC4C, ERP44, ANTXR2, TES, AFF3, EIF4B, IPO9, MED13L, SYNRG, SCFD2, COX10, HIPK2, ABCA13, HPGD, BTF3, RAB11FIP2, KRT73, AMMECR1, ERI1, RBPJ, TAPBPL, SKP1, HNRNPA0, ST8SIA4, SETD5, AFF4, SH3KBP1, CYFIP2, TSC22D4, STX18, GCFC2, PLCL2, GNL2, GALNT6, VPS35L, DIP2C, VAV3, CRYL1, QARS1, SP140L, DENND1B, NELFCD, SPTBN1, IVNS1ABP, STAT3, RAVER1, GRAP2, METTL15, TK1, BIN1, CENPM, GLDC, S1PR1, MDC1, DYSF, RANGAP1, CABLES2, ACTR3, TIAM2, CPSF1, SEZ6L, THADA, TAF1B, DLG2, TTC27, CALR, DMXL2, DDX3Y, CERT1, YTHDF3, MKLN1, RPL37A, KLF12, KSR2, API5, MBD2, RPL11, MAFK, H4C2, ILF3, CD2, PELI2, WIPF1, CCT8, CASP8, NEURL1B, RAB11FIP1, PAK1, TMEM248, DYM, H2AC13, ZNF107, LSP1, LPCAT3, FOXJ3, EPRS1, GNB1L, TTC33, MED15, ZNF81, SLC38A1, PDCD4, TTN, SMAP1, AFF2, SPSB1, ZNF804A, CDC16, DZIP3, LPIN1, TRPS1, UBE3D, PPP1CC, RGS9, ELF1, ANXA2, STRN, ASXL1, AXIN1, H3C10, TESPA1, RAB28, MAGI3, N4BP3, DNHD1, HIVEP1, EMP3, CDC14A, STK10, ZMYM3, SRPK1, EPHA4, LSAMP, LRRC28, SPPL2B, TUT4, ELP4, CTDSP1, ADCY7, HSPA9, TMT1A, CNOT10, UBE3A, BCLAF1, CCT2, IFT88, DNM2, MAP3K20, POGZ, FBRSL1, PFKP, C6orf89, PKN2, MON2, XPNPEP1, RICTOR, PHTF2, RPS6, MFHAS1, ICAM3, CEP68, MYL12B, DENND1A, PTPRE, CPSF6, TELO2, NUMB, PPIH, MARF1, GCLC, H2AC12, ZNF480, RBBP4, NCKAP1L, CROT, SLC35D1, NEDD4, CEBPZ, AKAP9, USP19, SUCLG2, TMEM266, DARS1, SHANK2, CTSH, MPP7, PLCB4, RPS12, RMC1, ATR, GSG1, TRDMT1, USP28, CLCA1, AK9, C1D, CCNI, IKZF2, RNF122, H1-2, MTMR12, ARHGEF9, EXOC4, CD84, INPP4B, PARP6, RPS16, WDR18, SKAP1, HLCS, PA2G4, STING1, MICU1, TRAM2, SNRNP40, FURIN, ZBED3, TJAP1, TENT2, CGGBP1, COL25A1, SP4, PDE4D, TEAD1, ATP5F1E, VIM, TMC8, RAD54B, MPP1, ZNF420, RAP1B, GAL3ST4, SLC14A1, KIFC1, ATP9A, ARMH3, RAB7A, USPL1, CYTH1, RIMKLB, CYB5R4, IGFBP5, ZNF248, CORO1A, MKNK1, DYRK1A, GALNT7, PIK3CA, CTNND2, CUL1, ST8SIA1, HKDC1, DOCK4, STK26, RCHY1, CEMIP2, CAND1, PRKCB, FAM120B, NDRG2, THOC1, PDE3A, JAKMIP2, PABPC1L, AKT2, HSPBAP1, PRSS3, URI1, B2M, HEATR5B, SFMBT1, SLC25A44, PRMT2IP, TPCN2, CAPZA1, GRAMD4, ARL8B, HEATR3, NOL6, RPS4X, C12orf56, CCDC15, U2SURP, CAMK4, DPYD, MTMR10, PPCDC, TRANK1, RPS8, RAB14, CHD2, GLYR1, NBEAL2, BAHCC1, VASH2, TM9SF3, CALM3, CASP4, ANXA6, IFT22, PTPN11, FYRD1, PAG1, TMEM106B, GNAS, AP3M1, NAV1, MOB3B, NPEPPS, SEM1, TDP2, KLF2, LRP12, LRFN2, UTRN, DEPTOR, TTC17, SERGEF, LRCH1, TNRC18, TSPAN7, P2RX4, TTC3, TRIM33, GYPC, MTMR9, PIK3R1, YTHDF2, KPNA3, LEF1, RASGRP2, DDX60, TMSB10, GRAMD1B, SUN2, MED23, SUCLG1, FKBP15, PGM2L1, MED14, DGUOK, PRDX6, ZNF276, RAN, GRB10, NFX1, LCP1, SBK1, OR11H2, PNISR, TTC1, CCDC50, ARHGAP10, VPS54, FUT8, USP11, CHD6, GCC2, PRRC2C, NT5M, LONP2, PCNX2, NDUFS4, DUSP10, DICER1, EIF3M, TDRD3, CCDC136, SLC4A8, HSPH1, CHI3L2, DDX18, RABGAP1, RPS4Y1, SRRM2, NRIP1, RBMS1, DOP1A, SERINC5, ALMS1, TRIM36, MAGED1, SLAIN1, AP5M1, SPECC1, DNAH14, H3C7, INO80, ATP2C1, ESD, SEMA4D, JPT1, TRIM26, NUP214, ZNHIT1, CREBBP, SLC1A3, NAXD, IQCB1, HSH2D, MAP3K8, PPP1R15B, PIAS2, BNIP3L, PTDSS1, PPA2, SELENOF, RAB8B, KLHL6, LTN1, KMT2A, SF3B1, SLC22A23, TCAIM, STX17, FOXN3, MIA3, ZMYM2, MPDZ, PRRG3, RNF169, GSN, NAV3, TRIP11, SRP72, TRIM11, RNF34, SBF1, REPS1, ZDHHC2, IGBP1, DMTF1, PEX5, ERAP1, H3C2, RPAP3, CNR2, GSK3B, APEX1, SENP5, CNTNAP2, RC3H2, SAMD12, CD69, INTS6, ALKBH8, STK24, ERI3, TBC1D16, CNST, CSTF3, H4C8, LMBR1L, PSMD14, DHX9, CD244, KANSL1L, VPS53, XRCC6, ATXN1, ITGAE, H4C5, HMGN4, PDK3, ITM2B, MACF1, TRAM1, SND1, STAT4, LIPC, ATF6, CAPN15, ZSWIM5, FLT1, ESYT1, BCAS3, BAZ2B, ZNF737, ADCY3, PDPR, TAF4B, ITPA, HMOX2, GALC, ARSG, PIK3C2B, CHORDC1, PIK3R5, CLIP2, YTHDC1, CIRSR, DCAF10, HDAC2, SGCD, GRAMD2B, TUBA1B, ZFC3H1, PREX1, MAGI1, UVRAG, BCL2L13, ZNF711, BCKDHB, INTS1, TRRAP, SLC43A2, COG4, ZNF148, RPL19, TET3, SPTLC2, MYCBP2, SLC30A7, RTRAF, STAM, TBC1D31, RASAL3, SMYD3, IK, ZNF397, SPARCL1, KIF24, TMEM260, GNB4, SUB1, FARS2, TPTE2, CDC40, RPS2, CHD9, HNRNPA2B1, EPM2A, ZNF710, EIF3E, STK11, TMEM259, PLAGL1, ZDHHC16, RNF213, PTGER3, RPS19, VIRMA, NCLN, PRR12, PSMC2, PYHIN1, MYSM1, ATP11B, CAST, INCENP, UBR3, HDAC1, PARP1, CXADR, DOK2, ARHGAP12, NSMAF, INF2, SUPV3L1, FAM20B, CCDC91, SMO, PHYKPL, MEN1, NAPG, TSPAN5, H2AX, ABCE1, METTL17, RPL27, CPSF7, SLBP, CUL2, KLHL7, SNRNP70, SLC16A10, SDCBP, SFMBT2, DCAF13, TCF12, SEPTIN9, NIBAN1, IRF1, GNAQ, ECE1, PRKN, ZNF141, H4C3, DOCK9, ZNF138, ACAA1, IQCN, JARID2, SMAD4, GUF1, RPL35A, SLC38A12, ASCC3, CSNK1D, GNA13, MINK1, FTO, USP15, RPL24, ZNF770, NUDCD1, XYLB, CMSS1, SLFN11, MTMR8, ANKRD36B, NUP160, KPNA7, VWDE, NDUFB4, SLC38A2, PEPD, DYNC2I2, RCSD1, UBQLN2, FBXL17, RBM41, RPL30, ELMO1, FUBP1, SORL1, ZNF740, PLXNA4, GDAP2, CDPF1, BTN3A1, CCDC88A, OSBP2, NPAS1, IFITM2, VRK1, PLCH1, RSRC2, RFX2, ADGRE5, TNFRSF21, SMC6, MEF2D, C3orf70, OTUD4, ADIPOR2, RPL37, DEF6, TMEM59, SNX20, NAA16, LRRFIP1, COPS6, PPM1A, ZHX2, PHF19, CEP85L, KIAA0753, AMMECR1L, PRDM2, MAP1A, STK4, ACYP1, CRYBG1, USO1, ACAP1, MCCC2, COQ4, ETV5, PTPRC, ZFYVE26, PRKACB, RXRA, LYST, ARHGDIB, CLTA, RBM33, H3C8, UBE2E1, RHOH, SLC39A11, DVL3, STAG2, CEP112, CACHD1, NBR1, PUM3, USP24, ZSWIM8, XRN2, MAML3, HIBCH, EIF3H, UGP2, HSPD1, VPS13B, TIAL1, SORCS3, ADGRL3, TFB1M, EIF2AK4, STARD9, HBS1L, PPP1R18, FBXO5, CCDC14, HECTD4, MAP3K9, SPCS3, EXTL3, NOVA1, CAPN2, CHST12, ACVR2B, ARHGEF7, RFC4, FASTKD2, STAM2, RPS6KA3, SLC12A7, PTPN9, ETV6, SLC35B1, ARL4C, RAB3GAP2, HACL1, TRAPPC11, ITK, SYNE3, REST, PANK3, FAM78A, TBC1D32, MEAF6, SP100, WDR26, CD247, DDX21, FBXW8, CDYL2, ARPC2, PAF1, ICE1, CD83, MVD, MYO1E, RALBP1, SLC38A6, HDAC4, THOC2, TRMT11, VPS41, PTEN, CD3G, SEC62, SOAT1, ZNF875, MICAL2, LCLAT1, ZFP64, CEP57, NOTCH1, DAB1, PTPRD, YWHAH, CD300A, YBX1, CASZ1, HEXD, ARHGAP26, CLNS1A, SLCO3A1, HNRNPM, STXBP4, CBLB, CFL1, SPDL1, PSME4, BTAF1, ZNF595, RIBC1, SARAF, ZNF264, ATG5, NUTM1, BTN3A3, NLK, NME7, TSPAN2, DNAJC13, CD55, TSPYL1, TMEM132C, RRM2, PRKAR2B, SERINC1, DGKZ, ZNF253, LINGO2, ZNF154, TGOLN2, RPL23, ANAPC2, BZW2, HCK, CD7, DNM1L, FIRRM, RASSF1, BRAF, VWA8, SF3A3, PLEKHA2, USP47, ABCF1, PLIN2, UBN2, GGA3, ITGB7, KIF11, MBD4, NCOR1, MINDY3, TGFA, UBALD2, RASSF5, RPS18, MTM1, SEPTIN11, IQSEC1, TPM3, H4C9, DDX24, ZNF654, TMX3, SLAMF6, TRAPPC8, CARNMT1, PDE7A, DNAH1, PTPDC1, ITM2A, CDK12, PTBP1, BPNT2, ZNF431, OXR1, CTSW, TSPAN32, JUN, UBAP2, SLC25A36, C11orf21, FRAS1, ZMYND11, LDAH, SLIT1, CWF19L1, WDR82, PRP4K, MAPK8, MGA, MAPRE2, MAP4K1, SYCP2, GTF3C3, SKIL, CDH13, PCF11, CD96, BCAP31, RPLP0, CALCOCO2, TTC39C, TBC1D4, EIF3J, GPHN, SRM, TRIM58, TTC39B, KIF26B, ANKIB1, PDCD10, SELL, CHFR, ACTR10, DERL1, LMNB2, RPS6KC1, RNPEPL1, MEX3B, FRA10AC1, INSR, GRK5, RPS25, H4C4, SDC2, PABPC1, ARPP21, PATJ, ZBTB16, GNA15, JAZF1, IMPDH2, ATP6V1C1, FAAH2, EXOSC10, RORA, KIF18B, SAE1, DRAM2, DIAPH1, SP1, C9orf78, POC5, PEX1, ZNF618, ZNF507, MSI2, MNAT1, TIMP2, GUCY1A1, CLCN3, FRY, PSMA4, ATP11C, ZEB2, WNK1, GALNT10, RNF19A, MTHFD2L, PARP8, ATM, SSBP1, SLFN5, FGFR1, PDSS2, ARB2A, SACM1L, CCNH, CHAMP1, TOR1A, CADM1, SIRPG, RTKN2, TOP1, TGFBR1, CAD, MED1, MRPS27, PLEC, KLHL3, KIF13A, UBAP2L, SOCS4, UBR4, SDCCAG8, ZDHHC21, XPOT, CTBP1, DAZAP1, GRK3, MLH3, ELMO2, EIF3F, PKN1, TBL1XR1, ZNF292, OGDH, ARHGEF4, TRIB2, STT3B, H3C11, ACTB, HPSE2, TMEM242, KIDINS220, EIF4G2, ERBIN, TMEM161B, NF1, CDC42SE1, ATP13A3, RNMT, WDR3, RBFOX1, ARL6IP5, LCORL, PTPRM, RPS23, HAPLN1, CTNNA3, ZNF384, ACAP3, ZFX, ZNF75A, DNAJC1, DNAJC15, PCBP1, FAR1, TMLHE, PTPRK, RPL6, DCAF5, SHPRH, ATAD2B, TGFB1, CEP120, MCF2L2, IMMP2L, CDK8, TSC1, B4GALNT4, PLAC8, XRCC5, BASP1, MTMR1, RNGTT, RETREG1, PCNX1, NRAS, BTBD2, SNX2, CPHXL, RPS9, HHIP, ZNRF1, ARID2, P2RY10, GPCPD1, SMYD2, EEF1B2, NSUN4, RCBTB2, UBAC2, CPLANE1, EFL1, KIAA1328, TMSB15B, TANC2, SCGB2B2, ZNF184, PDLIM5, PTPRG, ABCA2, POLR2E, PICALM, ZC3H8, SPNS3, ANKRD12, AGPAT3, HP1BP3, HSP90B1, TUSC3, SPG11, SCN3A, ATG2B, MRPL42, STAU2, PAIP2, JAK3, DDX59, TP53BP2, TNKS, OSBPL3, ARHGEF1, TOP3B, LDLRAD4, TBCD, SUMF1, AVL9, SLC25A40, COL18A1, POT1, CHD8, NCOA7, PIGT, MFSD11, ARAP2, H1-5, IPO8, PLXNA3, CFLAR, ATXN10, UBE2J1, MYO19

Column: 41467_2025_61222_MOESM9_ESM.xlsx-P68-gene
Genes (1057): UQCC5, WWC1, UBAC2, ARMH4, LRCH1, AKAP8L, HNRNPA0, SLC12A1, RYR2, KHSRP, RPA1, PTMA, ATAD3B, CNTNAP2, TTLL12, WDR88, PEMT, RBL2, FGD1, EEF1D, BPI, AKT1, SCN7A, CECR2, KIF1B, DOCK4, CYP20A1, GADL1, THSD4, UBXN7, HECW2, HIF1A, MBD5, PSAT1, TFDP1, ITPR3, SSBP2, SKAP1, MRPL37, TTC39B, ALKBH8, NLK, SUGCT, BRWD1, KCTD5, RPL18, CEP85L, NGF, RANGAP1, ATP9B, SH3GL1, PPARG, IL27RA, OTUB1, CD47, DSCAM, UBE2D3, FBXL17, RNF19B, DOCK9, WASHC2C, PNPLA2, MCF2L2, UBE2Q2, PAG1, SIX6, TLNRD1, KLHDC3, MNT, LIPE, UPF1, TTYH3, CADPS, TAB3, DPYD, WHR1, PRKACB, PDE7A, ECHDC2, CDH12, DHX38, DACH2, BOP1, INPP5K, PRPF31, KLHDC4, MAP4K3, WDR45, EMD, ZNF578, ACKR3, RPLP2, ASCC3, HEATR3, TET1, ATRX, CLCN7, POLR1C, AKAP19, TRPM6, VOPP1, CYP17A1, TRPC5, RBM15, MACF1, NFIB, SNRPB, OPHN1, PPA2, MOB3B, LRRC37A3, RALGPS1, CLK4, CADPS2, GNAQ, MYO18B, LETM1, CAMK4, ZNF316, MED10, CLTA, NUDT16L1, MED7, ITPR2, MARCKSL1, MAP2, LARP1, ZNF786, THSD8, NXPH1, N4BP2L1, SREBF1, XRCC2, CREG1, NTMT1, RPH3A, USP26, SHROOM2, COL19A1, CLIC1, RPS19, CNIH3, REDIC1, NIPBL, FBXL19, KREMEN1, GIGYF2, COL4A3, HIBADH, ANAPC2, DPH6, IFRD2, FGF12, APBA2, NLGN1, KATNAL1, USP28, CELF2, LIPA, NFATC2IP, GNG7, UTY, MRM3, NAA16, KANSL1L, IL1RAPL1, FERMT3, TULP2, PHAF1, JARID2, PTOV1, ANKFN1, ZCWPW1, WDR70, NHERF1, SCAI, CATSPERD, POLR2L, SCN11A, NEXN, UNC13C, FOXN3, ZNF665, SNX21, RUVBL1, RPS24, APOOL, RIBC1, CHD2, IQCK, CAST, RABEP1, SPNS2, LEMD2, VWCE, GUK1, FMN1, TMCO1, BUD23, SERF2, CD81, CDC37, TMEM219, AGTPBP1, PTBP1, QTRT1, ZDHHC8, DST, MBD3, GLI3, SOX6, PLXNA2, GNL1, RBMS3, ITPA, MYBBP1A, RNASEH2B, TSGA10, RHOQ, N4BP2L2, RIGI, PTPN4, MAP2K6, KIAA0586, NPAS1, TRPM3, FOXP2, CSTF2, CDC42, ZSCAN2, PTPRC, ROBO2, THAP7, TERT, DNAH17, MRPL42, ATP2B4, ADCY9, RPRD2, GLUD1, GBE1, SAP130, HOMER1, INTS1, MCM9, RSU1, RPS2, AAAS, RPL23A, REX1BD, LRBA, HSF1, PRKCQ, NCK2, CHST11, USP8, PDCD11, YWHAE, KHDC1, RCBTB1, TPCN1, NHSL2, EPC2, TMEM154, GPR160, ATP11B, NBN, PRR14L, TGFB2, MADD, SORT1, HS3ST4, CALM3, FBXW11, DNAH9, PHKB, PIWIL2, PARP1, DVL2, HTRA2, UNC5D, SEC14L5, C19orf47, TOX, PFN1, HYDIN, NRP1, TOMM40, SEMA4F, FRYL, MCCC1, NUTF2, SLC35F4, NCOA1, HES4, NLRX1, PKD1, OSBP, RAPGEFL1, KIF13A, LIMCH1, EGLN3, CCDC191, FHIP2A, SP140L, TCAIM, EEA1, MCTP1, TFAP4, ZBTB21, ATP2A2, SRM, FANCA, TTC13, PCCA, CHRNE, SDK2, EYS, METTL14, ATP2C1, ARHGAP32, FDX1, CNGA1, PLEKHM3, IFT122, HIVEP3, FHIT, AHR, LRRC28, SLC25A22, RBM48, NBDY, ZNF598, CNTNAP3C, SGCZ, LRRC4C, ESPN, PPM1K, MLST8, CELA2A, PKMYT1, ARMCX3, ELAPOR2, CNTN4, RRP1B, CBX6, SEMA4B, CIAPIN1, CEP76, ZFYVE9, MIA2, ZFPM2, DYM, GRID2, SDAD1, CARD14, SETD5, IRF2BP1, MYCBP2, STK40, ZFHX3, FAM135A, ARMC9, AGBL3, MEGF11, SLC25A38, FBXL13, MAPK8IP3, LRRC1, DHRS7B, CTNND2, TEX11, UPF3A, DMPK, CAPN15, TXNDC16, EIF3F, ZNF526, SLCO5A1, EBNA1BP2, TRMT61B, STK35, ZFPM1, RBMS1, DPM2, TTLL1, PRKAG2, QDPR, PDLIM2, KCNS3, JMJD1C, AGPAT1, PRKD3, MFNG, KMT5A, SCGN, SF3A2, MAST4, UBE2I, VCF2, IST1, DHX34, SP100, KCNQ1, IL1RAPL2, KMT5B, AKT3, ZEB1, RIT2, GPATCH4, POLRMT, LSAMP, STEAP1B, PGLS, VPS18, ANKRD30BL, FMN2, AKAP6, SEMA6D, HES1, HACD3, ZBTB11, OSBPL10, HPS4, UBN1, LCMT2, DGKA, WWOX, IL17RB, RABGAP1L, JAK2, EMB, PLCE1, C1GALT1, RPL27A, ARHGAP15, ROCK2, MCM7, ZNF804A, SMYD3, DDX39A, NCALD, MYO3B, DTX3L, TAOK1, HERC1, UHRF1, ETFB, TCF3, SORCS3, TMEM41B, NDRG2, CHLSN, NDUFS4, THEMIS, PHF14, ZNF385D, NOP53, SLC27A1, VPS51, GLB1L2, LDOC1, TMC1, PLA2G4C, MALRD1, CD69, TXLNG, PCED1B, DPP10, TUBGCP2, FAAP20, NIPA2, NDUFV1, NOP56, ATP2B3, CTNNBIP1, FBXO28, HDGF, TCF12, MYC, CCNB2, RPAP1, SRGAP2B, BRAT1, MLLT1, TPK1, CREBRF, KCNMB4, ASPSCR1, OCIAD1, GMEB1, TEAD1, AP5B1, AP5Z1, NBEA, ZNF574, PDE4D, TIMM29, ZBTB10, ITGA4, IQGAP1, ATRNL1, LMNB2, LRRC47, SCG5, LUZP2, SH3TC1, ODF2L, KIAA1549L, BHLHE23, GPM6A, AKAP7, PIK3R1, FARSA, PDXDC1, RBFOX2, ZMYND19, RFX2, NRL, SLC39A13, FAM13A, BRD1, SBNO2, ERC2, CNPY3, EWSR1, AFF4, CFLAR, SRSF2, PLCL2, GTPBP4, GPATCH2, CLK3, RWDD1, PKN2, TACC3, PTK2, PLPP4, CARS2, AQR, NCLN, B2M, CNOT4, DENND3, PRRG3, IRAK1, FAM178B, KCNIP4, TBC1D16, ATXN1, FAM107A, HYCC1, BNC2, LCP1, ASB3, PANK2, NLRP1, CLIP1, PDZD2, RECQL5, PEX5L, GSTK1, PNN, PRKCE, PCNX1, SIDT1, LAS1L, SCAMP3, TOP1MT, DDX52, NCEH1, POLR3H, MRPL4, DHX30, PXDNL, GRK2, NLGN4X, HIC2, DDX54, MAFK, SRRT, PTMS, EXOSC7, SLC66A2, HIVEP2, UBE2M, SCRIB, LONP1, GRHPR, AFF3, NMRAL1, OSBPL8, PDCD4, SLC22A16, MITD1, WDR4, POLR3E, RPS15, DAP3, MTREX, IRF2BPL, ZC3H3, ARFGEF1, CHTF18, RAB27B, CRKL, CMC1, DNAAF9, LRPAP1, AK7, LPP, LRWD1, DRC8, CEMIP2, SLC1A5, COQ8A, FTO, AK5, CPQ, GAK, ZNF638, PRKN, RPL13, CDH13, SLC17A9, NR1H4, GLCCI1, DACH1, TRAF3IP3, TLDC2, GNAI1, ABLIM1, CD38, MTSS2, KCNQ3, CAMKK2, MYO1D, PSMA3, NOLC1, SPAG7, ATR, AHCYL2, ATP6V0A4, ENOSF1, HAPLN1, AMPD2, RCC1L, NOP58, CTNNA2, SIK2, CREB5, ZFAND3, SYDE2, DCLRE1C, SLC7A5, NBAS, MYO19, PRPSAP1, MEIOB, SLX9, CERS4, WDR91, NUTM1, PTK2B, TMEM50A, XRCC3, BCLAF3, MIEF1, AAMDC, LSM3, TBCB, NFKB1, NINJ2, TAFA1, RIC3, AGBL4, HCK, KLF12, C12orf56, KANSL1, PLXNC1, ATPSCKMT, TNFAIP8, LSM4, BAZ2B, NDUFB6, ABRAXAS1, NFYA, SVEP1, PPP1R42, UBALD1, NTF3, MYLK3, EPHA3, TPM4, CDC42BPA, NEDD1, TWF2, CFAP251, KLHL1, STAG2, RCCD1, PLBD2, CA5A, CORO2A, SLC27A4, ARK2C, CCDC88A, AKAP13, BACH2, AGO2, EIF5A, SV2C, WWC2, SEPTIN2, GRIN2B, SLC12A9, CEP290, ARF6, GALNT10, DRC9, UBA5, CRB1, NEU3, FHL2, HGH1, PREP, F8, TASOR2, SETD1A, AEN, FMNL3, OGFR, TMEM132C, TNS3, CLNK, H2AC12, RAVER1, CCDC141, BPNT1, H2AC25, ZFY, NACC2, BTBD2, SIRT6, CCDC86, UCK1, TMEM109, DPP7, ALG1L2, RNFT2, SLC5A11, RIOK3, HMG20B, MECR, TOP3B, RSRC1, ARHGEF4, TNFRSF21, FRMPD4, SHTN1, MAGI2, FBXL4, SPOCK1, NEK11, MRTO4, ACSBG2, VPS13D, MSH2, ANGPTL5, MAP2K2, FEM1A, VPS13C, SNF8, PCDH11X, CPEB3, NSF, C12orf43, NFATC2, DIP2C, FAM32A, CDHR2, TENM4, AGBL1, WDR46, TRAPPC9, ZFP62, SLC43A2, NSMCE1, IKZF2, NOC2L, CBX7, PDE3A, PPP1R12A, LDLR, PRKCB, TSPAN9, CNST, HNRNPK, DDIT4, MEF2C, POTEG, JADE2, TRIM28, COQ4, CHRM3, TTC9C, MCM5, CSMD3, ARHGDIA, QPRT, BMPR1A, AURKAIP1, NLE1, CDKAL1, MTMR12, SLC8A3, CTNNA1, RANBP1, PKD1L3, PRUNE2, NLGN4Y, CCDC186, MRPL1, LRGUK, CUX2, KCNC4, POLR1B, WDR83, TERB1, PSMG4, NAA38, CDK6, ABHD3, NOP14, TENM3, MED12L, FASN, LPAR3, SNX8, CFAP20, DUS1L, SPECC1, GRPEL1, STX8, DGKB, CDH18, PISD, AHCTF1, LRRC3B, GUCY1A2, NYAP2, RGS9, TAF7, AAR2, CDC25B, LRP5, STK39, NTN1, MAP7D1, MGST1, SUB1, TASP1, AP3B1, TELO2, OSTM1, MYB, CNOT1, TPST1, CBX2, KHDRBS2, GALNTL6, GPAT3, KCNQ5, MDM4, RAB3C, METRN, RPS6KA4, TERF2, EBF3, ATM, SNTG1, TSEN2, RPL37A, SLIRP, PARP14, PNPT1, CORO1A, PDE7B, HS6ST1, MBNL1, DNAJC5, UGT2B11, ARHGAP25, MEAK7, BANF1, GALNT15, ZBTB20, CTBP1, TMEM266, ANOS1, RNF150, OPCML, TMEM243, MID1IP1, SORBS2, C21orf58, GTF2F1, BPTF, HDGFL2, ITFG1, RPS19BP1, PDIA5, NCKAP5, SMARCB1, NPSR1, N4BP1, AKAP11, ORC1, FRMD3, CNNM3, CHAF1A, MCM2, CERS6, SGTA, CALN1, SSH1, NCAM2, BCL2L14, CLUH, TONSL, CACNA1A, RIPK4, VAV3, CR1L, ARID5B, PLPP7, URB2, KMT2D, NCOA3, DPP9, UBXN6, ZBTB7A, PYHIN1, NOM1, ATXN7L3B, SMARCD2, PTPRD, AP1B1, TRAPPC11, EIF4E, RPL35, COLGALT1, PLPP3, ZNF862, COL25A1, CXXC1, KNTC1, CGGBP1, PPARGC1A, PPM1E, UTRN, SCYL1, GPM6B, ADA, RCC1, KMT2A, GRIP1, ARHGAP4, CAAP1, GABPB1, PIK3AP1, POLG, TBL3, GSK3B, ANO6, SLC26A3, TADA3, VPS13B, TRMT10B, TGFBR2, APH1A, DDX11, TTPAL, ZNF610, CHST2, PAWR, INO80D, GADD45B, PPM1N, NFKBID, DMD, ARHGEF6, ST6GALNAC3, SH2B1, TENM2, MIIP, CD28, CDH8, TTC17, SNX6, SYN3, WDR37, GABBR2, OST4, FGGY, ZNF302, MDH2, HNRNPUL1, PAPSS2, RGS7, RAB6A, PAX5, JCAD, POLD1, NCOR2, FADS3, THOP1, GTPBP6, DOK6, SLC48A1, LARS2, DHX37, KPNA7, MRTFA, FAM120B, PTPRG, CDIPT, EHBP1, ZNF589, SEC13, TUBA1C, PHB1, NOC4L, CSNK1G2, PIM3, RBM47, PSMF1, CNTROB, ATAD3A, PTER, MAPK8, RFXAP, ZNF521, CNKSR2, COMMD1, RIPOR2, ZNF875, SUCLG2, MYL6, TIMM44, RAP1B, SRPRB, TTC28, STK3, KIF26B, UBE2A
